Paper: PMC3143900
Source: Rummagene, which extracts columns of genes from supplementary tables. Genes are given as human symbols even where the study used another organism, and not in the table's order.

Column: 2043-9113-1-3.nxml--Gene_Symbol
Caption: has sign the inform consent form. Each sample was genotyped on a set of **1**  List of SNPsTGFBRAP1CASP5ADARIFI44ICSBP1
Genes (5): ADAR, CASP5, IFI44, IRF8, TGFBRAP1
